Paper: PMC9619266
Source: Rummagene, which extracts columns of genes from supplementary tables. Genes are given as human symbols even where the study used another organism, and not in the table's order.

Column: sj-docx-2-tah-10.1177_20406207221132346.docx-1-Supplemental_Table_S3_Differential_serum_protein_abundance_due_to_AML_2
Caption: sj-docx-2-tah-10.1177_20406207221132346 – Supplemental material for Serum proteomics screening intercellular adhesion molecule-2 improves intermediate-risk stratification in acute myeloid leukemia  Click here for additional data file
Genes (203): LCN2, SAA1, SERPINA3, CD38, CAMP, ITM2B, PAM, STAB1, CRISP3, KTN1, CST3, SHBG, FBLN1, ICAM1, HBD, S100A9, MINPP1, HK1, COL6A1, PCBD1, HPD, VSIG4, CETP, ADA, SOD1, SF3B1, OSMR, TIE1, PDCD4, DAG1, COPS4, SERPINA4, S100A10, ADD2, ICAM2, S100A12, PRPF31, SEMA4D, YBX1, ADK, SNRNP200, VWF, NCAM2, NLE1, SPTBN1, IARS1, PRKACB, HSPG2, PRDX2, PRNP, VCAM1, LBP, ADAMTSL4, HBB, CFD, GPD1, LYVE1, LAMC1, SERPINA1, CD14, CD93, SERPING1, CRP, PXDN, CCL18, FGL1, ITGAL, MASP1, C1R, ITGB1, DHX36, EXOC4, GOLM1, DDX1, TGFBI, ALDH1A1, RELN, MMP9, EIF4H, APOF, C1RL, APIP, B3GNT2, CD44, FBN1, HYOU1, OLFM1, ADA2, GALNT7, TIMP2, C5, PBDC1, C8B, ADH1B, EEF2, RPS4X, SAA2-SAA4, CHMP1A, F8, EFEMP1, FSTL1, ALAD, C9, NOTCH3, ITGA5, RAC2, GCLC, TNC, CCL14, LAMP1, GCLM, QSOX1, HEBP2, B4GALT1, MGAT1, SAMHD1, PLIN1, OGN, NHP2, CRYAB, ORM2, LMAN1, PRMT1, DBR1, CSPG4, ENPP2, CLSTN1, AKR1C3, MRC1, CD84, STXBP2, GM2A, S100A8, LRG1, AK1, HBA1, PLXNB2, C7, ALCAM, DDX17, PTK7, SEMA4B, ITM2A, PVR, ANGPTL3, DDX39A, ANKMY2, PRCP, GGT5, DYNC1H1, FGL2, IGFBP7, CADM1, NONO, EXT2, CPN2, CDH2, S100A6, SPARC, ICAM3, IGFBP2, COL18A1, HAGH, HNRNPH1, CSF1, PLXNB1, ANXA5, AKAP12, CD55, HEBP1, SPP1, DKK3, RTRAF, AHSP, SORD, CCS, LMAN2, COL3A1, SELENBP1, DSC2, MMP2, KRT20, BLVRB, FABP4, HSPB1, IDE, SERPINA11, CKB, B2M, MAN2A1, APOBR, RCN1, ITIH3, RNASE1, S100A4, DSG2, CFHR3, COL6A3, ORM1, NGLY1, NRP2, AMBP, DPEP2
